Gene lists read by software from the paper's tables and supplementary files (Rummagene). Names were converted to human gene symbols, whatever the organism studied; row order is not kept.

Genes (29): APC APCDD1 AXL CD44 CDX1 CEACAM21 DKK3 FGFR4 FZD5 FZD6 GPX4 KRAS LGR5 LGR6 LIFR LOXL2 MKI67 NANOG NOTCH3 ROR2 RSPO2 SMAD3 SMAD5 TCF7L1 TP53 TP53BP1 WFDC1 WNT3A ZNRF3
Column: media-1.xlsx-of_interest_shared-Homo_sapiens_hg19__Gene; media-1.xlsx-of_interest_shared-gene_name_Homo_sapiens_hg19__Gene

Genes (14): AXL DACH1 FN1 MUC4 MYB NOTCH1 NOTCH2 NOTUM PROM1 SVIL TCF7L1 TCF7L2 TP53BP1 VEGFB
Column: media-1.xlsx-of_interest_SW480-RSC_only-Homo_sapiens_hg19__Gene; media-1.xlsx-of_interest_SW480-RSC_only-gene_name_Homo_sapiens_hg19__Gene

Genes (9): APCDD1 DVL1 EGFR FGFR4 KITLG MYB SMAD4 TP53 TP53BP1
Column: media-1.xlsx-of_interest_SW480-CBC_only-Homo_sapiens_hg19__Gene; media-1.xlsx-of_interest_SW480-CBC_only-gene_name_Homo_sapiens_hg19__Gene

Genes (100): ABCB1 ASPSCR1 ATP5MC1 AZGP1 BTG1 C12orf57 C1QBP CCNB1 CCT5 CDK6 CDKN3 CENPF CENPW CES1 CLRN3 COX5A COXFA4L2 CST1 CST5 CTSC CYCS DBH DDX39A DEFA5 DKK4 DPEP1 DUT EHF EIF5A FABP5 FGF20 GAL GGCT GOLIM4 GPX2 GSTP1 GZMA H2AZ1 H4C3 HACD3 HES5 HMGB2 HMGB3 IDH2 ITGA1 LDHB LRATD1 LSM4 LSM5 MAD2L1 MAP2K6 MCM7 MGST1 MUCL1 MYH7B MYO10 NDUFS6 NELL2 NME1 NOP53 NOTUM PA2G4 PCLAF PCSK1N PDCD5 PNMT PRMT1 PROX1 PTMA PTTG1 RAN RANBP1 RPL13A RPLP0 RPS11 RPS12 RPS28 SCGB3A1 SEMA3C SERPINI1 SLC12A2 SLC25A5 SLCO3A1 SNORC SNRPB SNRPD1 SOX4 SRM STMN1 TFF3 TMSB4X TOMM40 TOP2A TUBA1B TUBB TXNL4A TYMS UBE2C UBE2S YBX1
Column: media-3.xlsx-literature_genelists-SW480-CBC_subQ_scRNAseq_top100_markers

Genes (84): AHNAK AKAP12 ANKRD37 ANXA2 APOBEC3G C19orf33 CADM1 CCND1 CD63 CD9 CDA CKS2 CLDN4 CLU DNTTIP1 EIF4A2 EMP3 ENTPD8 FLNB FXYD5 GSN HMGB1 HMGB2 HSPH1 IER3 IFITM2 IFITM3 IGFBP2 IGFBP3 IGFBP6 IGFBP7 ITGB4 JPT1 KLK1 KPNA2 KRT18 KRT19 KRT5 KRT75 KRT8 KRT81 LGALS1 LGALS3 MKI67 MRPS6 MT1E MT1X MT2A NDRG1 NPTX2 NSMF PDLIM4 PHLDA2 PLIN2 PLP2 PMP22 PTTG1 RBP1 RGCC RRM2 S100A10 S100A11 S100A2 S100A3 S100A6 SDC4 SERPINA1 SERPINE1 SLC2A1 SLC2A3 SLC5A3 SMC4 TGM2 TNFRSF12A TOP2A TSNARE1 TUBA1B TUBA1C TUBB4B UBE2C VIM VMP1 WFDC2 ZFP36L1
Column: media-3.xlsx-literature_genelists-SW480-RSC_subQ_scRNAseq_top100_markers

Genes (36): ABHD4 AGMAT ANXA1 ARL4C CD99L2 CDX1 CLU COL18A1 CRIP2 CXCL16 GLIPR1 GPC1 GSN HOOK1 HUNK ICAM1 IL1RN KCNK5 KIFC3 LAPTM5 MRAS MYB PDSS1 PHLDA3 PLAUR PLK2 RHOD S100A4 SERPINH1 SLC27A2 TIMP2 TPM2 TSPAN4 TUBB6 VAMP5 WTIP
Column: media-3.xlsx-literature_genelists-Fetal-Wounding_Regeneration_Mustata_2013_Sole_2022

Genes (22): AMOTL2 ANKRD1 ARHGEF17 ASAP1 AXL CCDC80 CCN1 CCN2 CRIM1 DOCK5 F3 FJX1 FOXF2 GADD45A IGFBP3 LATS2 MYOF NT5E NUAK2 PTPN14 RBMS3 TGFB2
Column: media-3.xlsx-literature_genelists-YAP_TAZ_targets_Wang_2018

Genes (165): ABCC5 ABHD11 ACLY AFF1 AGFG1 AGPAT3 AIDA AKAP1 AKT3 ANKRD40 AP1M1 ARHGAP17 ASB13 ATXN7L3B AUH BACE2 BAG1 BATF3 BIN1 BIRC2 BORCS8 BORCS8-MEF2B BRCA1 BRIP1 BRWD1 C19orf53 C2orf69 C5orf15 CAPNS1 CAST CDC6 CEP152 COX7C CREBRF CTDSP2 CTNNA1 DAP DENR DNAJC14 DNM2 DTX3L ECI2 EFCAB14 EIF4G2 ELK3 EXOSC9 FAM234A FAM234B FLOT1 FOXN3 FRMD3 FZD1 GATAD2A GMPPA GNG12 GPRC5B HAUS1 HERC5 HIC2 HMG20B HMMR IFT57 IGF2BP2 IKZF5 ITGB1 ITGB5 KCTD5 KDELR3 KIAA1143 KLHDC8A KLHL7 LCOR MAPK14 MATN2 MESD METTL1 METTL21A MKRN1 MOSMO MRI1 MYO1C NAA38 NAGA NAMPT NCAPH NEDD4 NEDD9 NIFK NRM NUP37 PALLD PDGFC PEBP1 PHYKPL PID1 PLEKHG1 POLE3 POLR2D PPP1R18 PRR11 PSKH1 PSMA7 PTBP3 PTPN1 PXDC1 PXYLP1 QKI RAB15 RBBP8 RETSAT RFC2 RGS3 RHNO1 RHOJ RICTOR RIN3 RPN2 RPS6KA3 RUNX2 SEC24A SGMS2 SH3PXD2B SHQ1 SLC35F5 SLC41A3 SLC43A3 SMS SNAP23 SNRPC SNX7 STARD3NL STAT3 STAU1 STK17A STMP1 STOX2 SWAP70 SYT11 SZRD1 TANC1 TAPBP TBC1D4 TICAM2 TM4SF1 TMED7-TICAM2 TMEM107 TMEM35B TMEM51 TMX1 TOGARAM1 TPM4 TTC23 TWSG1 UBA6 UBALD2 USP31 WDR37 WIPF1 WIPF2 ZCCHC14 ZCCHC9 ZDHHC5 ZMYM6 ZNF101 ZNF747
Column: media-3.xlsx-literature_genelists-STAT3_targets_brain_Tan_2019

Genes (30): APCDD1 ASCL2 AXIN2 CDX2 CLDN1 DKK1 DKK4 EPHB2 EPHB3 FGF18 FGF20 FOXQ1 JAG1 LEF1 LGR5 MMP7 MYC NKD1 NKD2 NOTUM NRCAM PDK1 SLC16A1 SMYD3 SOX9 SP5 TCF7 TNFRSF19 VEGFA VEGFB
Column: media-3.xlsx-literature_genelists-bonafide_Wnt_target_genes

Genes (170): ADM ADORA2B AGR2 AGR3 AHNAK ALCAM ALDH1L1 ALDH3A1 ANGPTL4 ANKRD37 ARHGDIB ASB9 ATOH1 BCAS1 BCL2L15 BEX3 BIK BMP2 C3orf70 C4BPA CA12 CA2 CA9 CAPN12 CAPN8 CAPN9 CCN6 CCNO CD163L1 CDC42EP5 CHST4 CKAP4 CLCA1 CLIC4 CTSE CYB5R2 CYTH2 DHRS9 DLL1 EIF4E3 ENO2 ENTPD8 EPHB3 F3 FAM107B FAM174B FAM3D FCGBP FGFBP1 FHL2 FOXA1 FOXD1 GCNT1 GDPD3 GLRX GPC3 GSDMB GSTA1 HEPACAM2 HES4 HYAL1 IGFBP2 IL1R2 IQGAP2 ITLN1 KCNN4 KCNS3 KIT KLF2 KLF4 KLF9 KLK1 KLK12 L1TD1 LEFTY1 LGALS9 LHFPL7 LIMCH1 LIPG LMO4 LRRC26 LXN MGST1 MLPH MMP7 MRAP2 MT1E MT1X MT2A MUC2 MUC4 MYADM MYEOV NCALD NFIC NOXO1 NT5E OASL PALLD PCSK1 PFKP PHLDA1 PIGR PLA2G2A PLA2G3 PLAAT4 PNMA2 PROM2 PTER PTGER4 PTMS PTPRR QSOX1 RAB27B RAMP1 REG4 REP15 RHOB RIMS3 RNASE4 RNF144A RNF186 SAMD5 SCG5 SCGB2A1 SCNN1A SERPINA1 SERPINB6 SGPP2 SH3BGRL SIPA1L2 SLAMF6 SLC16A9 SLC28A2 SLC9A2 SNORC SOCS2 SORBS2 SOSTDC1 SPDEF SPINK4 ST3GAL4 ST6GALNAC1 STING1 SYT13 TCEAL3 TCEAL8 TCEAL9 TCIM TCN1 TENT5A TENT5C TFF1 TFF3 TLE1 TMEM171 TOX2 TPSG1 TRIM7 TSPAN13 UCP2 UGT1A10 UGT2B11 UGT2B7 VLDLR VSIG2 WFDC2 XK ZG16 ZIC2
Column: media-3.xlsx-literature_genelists-CRIS-A_Isella_2017

Genes (71): ABHD12B ADAM19 AFAP1L2 AHNAK2 BMP4 C6orf15 CALB2 CDR2L CFD CLIC3 COL17A1 CXCL1 CXCL16 DCBLD2 DEFB1 EPAS1 EPSTI1 ETS1 FLNC FOXC1 GCNT3 GSTO2 H2AC6 H2BC5 HSD17B2 ID3 IFI6 IFIT3 IGF2BP3 IRF7 IRF9 ITGA3 KLK10 KLK6 KRT17 KRT6A KRT80 LACTB2 LEMD1 LGR6 LMTK3 MALL MSLN MUC17 MX1 MX2 NAPRT NRCAM PLAAT3 PMEPA1 PODXL PRAP1 S100A16 S100A3 S100A4 S100A9 SERPINB5 SERPINE2 SFTA2 SLC7A7 SLPI ST3GAL1 SULT2B1 TFAP2C TM4SF1 TM4SF4 TNFRSF6B TRIM29 TRNP1 TUBB3 WNT11
Column: media-3.xlsx-literature_genelists-CRIS-B_Isella_2017

Genes (142): A1CF ACE2 ACSM3 ADH1A ADH1C ALKAL1 AMACR AMT AQP1 AQP8 ARHGAP44 ASCL2 ATP10B AUTS2 BCAS4 BEX2 C2CD4B CAPN13 CDH17 CDHR1 CDX2 CEACAM5 CEACAM6 CEACAM7 CES2 CHN2 CKMT2 CLIC5 CMBL CTSA CYP2S1 DAB2 DDC DMRT2 EDN1 EPDR1 FMO5 FNBP1 FOLR1 FOXD2 FTH1 FXYD3 GDPD5 GGT6 GPR15LG GRM8 GZMB HACD1 HCAR1 HES2 HMGCS2 HRCT1 HSD11B2 IFITM1 IGDCC4 IRF8 IRS1 IRS2 KLF5 KRT20 KRT23 LAPTM4B LDHB LGALS3 LY6G6D LYSMD2 MAP1LC3A MAP7D2 MECOM MERTK MESP1 MGMT MT1F MTMR11 MUC12 MUC20 NANOS3 NBL1 NCOA7 NFAT5 NOX1 NPSR1 NPTX2 NUPR1 PAG1 PCSK1N PDZK1IP1 PELI2 PGM1 PHACTR3 PID1 PIGZ PKDCC PLBD1 PLOD2 PLTP PNLIPRP2 PPP1R14C PPP1R1B PRAC1 PROCR PSG1 PSG3 PSG4 PSG9 PYCARD PYGB QPRT RAD21 RARRES2 REPS2 RPRML RTL8A SEMA6A SLC1A7 SLC26A3 SLC30A2 SLC35D3 SLC35F2 SLC39A2 SLC39A8 SLC7A8 SPAG1 ST6GAL1 STAMBPL1 SYT7 SYTL2 TACC1 TGM2 THNSL2 TLE2 TM4SF5 TMEM45B TNNC2 TSPOAP1 TXNIP VAV3 VGF VSTM2L ZNF256 ZNF518B ZNF704
Column: media-3.xlsx-literature_genelists-CRIS-C_Isella_2017

Genes (82): ABCC2 ABTB3 ADAMTSL2 AGT AKR1B1 ALDH1A1 APOA2 APOLD1 ARHGAP23 ARID3A ASPSCR1 C12orf56 CAB39L CAVIN1 CBX2 CELSR3 CERK CES1 CGNL1 CHST13 CNN3 COTL1 CSAG1 CYP2W1 DIPK1B DKK1 DKK4 DMKN DYNC1I1 EFHD1 ELAPOR2 ERP27 F10 FGF20 FGFR3 FOXQ1 FRAS1 FXYD2 FYN FZD9 GJC2 GPER1 GPR37 GPSM1 GYG2 HBA2 HOXD1 HOXD11 HSPA12A INS-IGF2 IRX2 IRX5 LAMA5 LARP6 LRP3 MACROH2A2 NELL2 NES NFE2 NKD1 NOTUM NPC1L1 NPW NR2F1 PACSIN3 PCDHB2 PHYHIPL PRSS23 PTK7 SCRN1 SLC29A4 SLC2A3 SMARCA1 SNRPN SNURF STMN3 TNFRSF19 TSPAN33 VENTX VWCE WDR54 ZNF503
Column: media-3.xlsx-literature_genelists-CRIS-D_Isella_2017

Genes (82): ADGRG7 AKR1C3 AKR1C4 ALDH1B1 ALDH4A1 ALDOB AMOT ANXA13 ARSD AZGP1 C1orf115 C2 CASP1 CCND2 CD99 CLDN2 CLIC6 CLYBL CNTNAP2 CRYL1 CYFIP2 CYP4X1 DMBT1 DNAJC15 DNASE1 DOCK11 DPEP1 ETV5 FAM3B FBP1 FGGY FREM1 GAD1 GADD45G GK GRAP GUCY2C HLA-B HOXA10 HOXA9 HSPA1A IFI27L2 IYD KCNMB4 KHDRBS3 LIME1 MLXIPL N4BP2L1 NKD2 NMNAT3 ODAM OLFM4 OTC OXGR1 PDX1 PPP2R2C PROM1 PRSS33 PTGR1 PTPRO RASEF REG1A REG1B RGMB SERP2 SESN1 SKAP1 SLC3A1 SLC40A1 SLC46A3 SLC5A1 TESC TMEM176A TMEM176B TMPRSS3 TRIM54 UGT1A6 VANGL2 VSNL1 VWA5A WFS1 XPNPEP2
Column: media-3.xlsx-literature_genelists-CRIS-E_Isella_2017

Genes (193): ACTG1 ADD3 ADH1C AGR2 AKR1C3 ALDH1A1 ALDOA ANP32B ARL6IP1 ATP5F1A ATP5F1B ATP5F1C ATP5IF1 ATP5MC1 ATP5MC2 ATP5MC3 ATP5ME ATP5MF ATP5MG ATP5MJ ATP5PB ATP5PD ATP5PO CANX CCL25 CDC42EP5 CENPF CHCHD10 CHCHD2 CHP2 CLIC1 COX4I1 COX5A COX5B COX6A1 COX6B1 COX6C COX7A2 COX7B COX7C COX8A CPS1 CYC1 CYCS DBI DDAH1 DMBT1 ECH1 EEF1A1 EEF1B2 EEF1G EEF2 EI24 EIF3K EIF3L ENO1 EPCAM ESD FAU FBL GAPDH GOLM1 GSTP1 H2AZ1 H4C3 HINT1 HMGA1 HMGB1 HMGB2 HNRNPA1 HNRNPA2B1 HNRNPC HSP90AB1 HSP90B1 HSPD1 HSPE1 IDH2 IER2 KLF5 KRT18 KRT19 KRT8 LGALS4 MAOA MARCKS MGST1 MKI67 MLEC MT1G MT2A NDUFA1 NDUFAB1 NDUFB9 NDUFS5 NPM1 NUCKS1 NUCLEOLIN PFN1 PHB1 PHB2 PIGR PPIA PPP1R1B PRDX1 PSMA5 PSME2 PTGES3 PTMA RACK1 RAN RBM3 REG1A RPL10 RPL10A RPL11 RPL12 RPL13 RPL13A RPL14 RPL15 RPL17 RPL18 RPL18A RPL19 RPL22 RPL23 RPL24 RPL26 RPL27 RPL27A RPL28 RPL29 RPL3 RPL32 RPL34 RPL35 RPL35A RPL36 RPL37 RPL37A RPL38 RPL39 RPL4 RPL41 RPL5 RPL6 RPL7 RPL7A RPL8 RPL9 RPLP0 RPLP1 RPLP2 RPS11 RPS12 RPS13 RPS14 RPS15 RPS15A RPS16 RPS18 RPS19 RPS2 RPS20 RPS23 RPS24 RPS25 RPS27A RPS28 RPS29 RPS3 RPS3A RPS4X RPS5 RPS6 RPS7 RPS8 RPS9 SF3B5 SLC25A3 SLC25A5 TFRC TM9SF3 TMSB10 TOP2A TPI1 TUBA1B TUFM TXN UQCR10 UQCRFS1 UQCRQ YBX1
Column: media-3.xlsx-literature_genelists-Duodenal_TA_Busslinger_2021

Genes (23): AARD ACAN AKAP7 BMP3 C11orf96 CHP2 COL18A1 COL4A5 COL6A5 GATM GJA1 IBSP IGF1 LUM MMP10 PDZD2 PPP1R14A ROBO2 SPON2 SPRY2 TMEM158 WNT4 WNT5A
Column: media-3.xlsx-literature_genelists-CAF_1_signature

Genes (16): CCL11 CDKN2B COL10A1 COL8A1 EBF1 GAS6 GREM1 LTBP2 MFAP5 MGP PHLDA3 SDC1 SMOC2 SPP1 TIMP1 WIF1
Column: media-3.xlsx-literature_genelists-CAF_2_signature

Genes (200): ABCE1 ACP1 AIMP2 AP3S1 APEX1 BUB3 C1QBP CAD CANX CBX3 CCNA2 CCT2 CCT3 CCT4 CCT5 CCT7 CDC20 CDC45 CDK2 CDK4 CLNS1A CNBP COPS5 COX5A CSTF2 CTPS1 CUL1 CYC1 DDX18 DDX21 DEK DHX15 DUT EEF1B2 EIF1AX EIF2S1 EIF2S2 EIF3B EIF3D EIF3J EIF4A1 EIF4E EIF4G2 EIF4H EPRS1 ERH ETF1 EXOSC7 FAM120A FBL G3BP1 GLO1 GNL3 GOT2 GSPT1 H2AZ1 HDAC2 HDDC2 HDGF HNRNPA1 HNRNPA2B1 HNRNPA3 HNRNPC HNRNPD HNRNPR HNRNPU HPRT1 HSP90AB1 HSPD1 HSPE1 IARS1 IFRD1 ILF2 IMPDH2 KARS1 KPNA2 KPNB1 LDHA LSM2 LSM7 MAD2L1 MCM2 MCM4 MCM5 MCM6 MCM7 MRPL23 MRPL9 MRPS18B MYC NAP1L1 NCBP1 NCBP2 NDUFAB1 NHP2 NME1 NOLC1 NOP16 NOP56 NPM1 ODC1 ORC2 PA2G4 PABPC1 PABPC4 PCBP1 PCNA PGK1 PHB1 PHB2 POLD2 POLE3 PPIA PPM1G PRDX3 PRDX4 PRPF31 PRPS2 PSMA1 PSMA2 PSMA4 PSMA6 PSMA7 PSMB2 PSMB3 PSMC4 PSMC6 PSMD1 PSMD14 PSMD3 PSMD7 PSMD8 PTGES3 PWP1 RACK1 RAD23B RAN RANBP1 RFC4 RNPS1 RPL14 RPL18 RPL22 RPL34 RPL6 RPLP0 RPS10 RPS2 RPS3 RPS5 RPS6 RRM1 RRP9 RSL1D1 RUVBL2 SERBP1 SET SF3A1 SF3B3 SLC25A3 SMARCC1 SNRPA SNRPA1 SNRPB2 SNRPD1 SNRPD2 SNRPD3 SNRPG SRM SRPK1 SRSF1 SRSF2 SRSF3 SRSF7 SSB SSBP1 STARD7 SYNCRIP TARDBP TCP1 TFDP1 TOMM70 TRA2B TRIM28 TUFM TXNL4A TYMS U2AF1 UBA2 UBE2E1 UBE2L3 USP1 VBP1 VDAC1 VDAC3 XPO1 XPOT XRCC6 YWHAE YWHAQ
Column: media-3.xlsx-hallmark_GOBP-hallmark_MYC_targets_v1

Genes (200): ACKR3 ADM ADORA2B AK4 AKAP12 ALDOA ALDOB ALDOC AMPD3 ANGPTL4 ANKZF1 ANXA2 ATF3 ATP7A B3GALT6 B4GALNT2 BCAN BCL2 BGN BHLHE40 BNIP3L BRS3 BTG1 CA12 CASP6 CAV1 CAVIN1 CAVIN3 CCN1 CCN2 CCN5 CCNG2 CDKN1A CDKN1B CDKN1C CHST2 CHST3 CITED2 COL5A1 CP CSRP2 CXCR4 DCN DDIT3 DDIT4 DPYSL4 DTNA DUSP1 EDN2 EFNA1 EFNA3 EGFR ENO1 ENO2 ENO3 ERO1A ERRFI1 ETS1 EXT1 F3 FAM162A FBP1 FOS FOSL2 FOXO3 GAA GALK1 GAPDH GAPDHS GBE1 GCK GCNT2 GLRX GPC1 GPC3 GPC4 GPI GRHPR GYS1 HACL2 HAS1 HDLBP HEXA HK1 HK2 HMOX1 HOXB9 HS3ST1 HSPA5 IDS IER3 IGFBP1 IGFBP3 IL6 INHA IRS2 ISG20 JMJD6 JUN KDELR3 KDM3A KIF5A KLF6 KLF7 KLHL24 LALBA LARGE1 LDHA LDHC LOX LXN MAFF MAP3K1 MIF MT1E MT2A MXI1 MYH9 NAGK NCAN NDRG1 NDST1 NDST2 NEDD4L NFIL3 NOCT NR3C1 P4HA1 P4HA2 PAM PCK1 PDGFB PDK1 PDK3 PFKFB3 PFKL PFKP PGAM2 PGF PGK1 PGM1 PGM2 PHKG1 PIM1 PKLR PKP1 PLAC8 PLAUR PLIN2 PNRC1 PPARGC1A PPFIA4 PPP1R15A PPP1R3C PRDX5 PRKCA PYGM RBPJ RORA RRAGD S100A4 SAP30 SCARB1 SDC2 SDC3 SDC4 SELENBP1 SERPINE1 SIAH2 SLC25A1 SLC2A1 SLC2A3 SLC2A5 SLC37A4 SLC6A6 SRPX STBD1 STC1 STC2 SULT2B1 TES TGFB3 TGFBI TGM2 TIPARP TKTL1 TMEM45A TNFAIP3 TPBG TPD52 TPI1 TPST2 UGP2 VEGFA VHL VLDLR WSB1 XPNPEP1 ZFP36 ZNF292
Column: media-3.xlsx-hallmark_GOBP-hallmark_hypoxia

Genes (200): ABCB6 ADORA2B AGL AGRN AK3 AK4 AKR1A1 ALDH7A1 ALDH9A1 ALDOA ALDOB ALG1 ANG ANGPTL4 ANKZF1 ARPP19 ARTN AURKA B3GALT6 B3GAT1 B3GAT3 B3GNT3 B4GALT1 B4GALT2 B4GALT4 B4GALT7 BIK BPNT1 CACNA1H CAPN5 CASP6 CD44 CDK1 CENPA CHPF CHPF2 CHST1 CHST12 CHST2 CHST4 CHST6 CITED2 CLDN3 CLDN9 CLN6 COG2 COL5A1 COPB2 CTH CXCR4 CYB5A DCN DDIT4 DEPDC1 DLD DPYSL4 DSC2 ECD EFNA3 EGFR EGLN3 ELF3 ENO1 ENO2 ERO1A EXT1 EXT2 FAM162A FBP2 FKBP4 FUT8 G6PD GAL3ST1 GALE GALK1 GALK2 GAPDHS GCLC GFPT1 GFUS GLCE GLRX GMPPA GMPPB GNE GNPDA1 GOT1 GOT2 GPC1 GPC3 GPC4 GPR87 GUSB GYS1 GYS2 HAX1 HDLBP HK2 HMMR HOMER1 HS2ST1 HS6ST2 HSPA5 IDH1 IDUA IER3 IGFBP3 IL13RA1 IRS2 ISG20 KDELR3 KIF20A KIF2A LCT LDHA LDHC LHPP LHX9 MDH1 MDH2 ME1 ME2 MED24 MERTK MET MIF MIOX MPI MXI1 NANP NASP NDST3 NDUFV3 NOL3 NSDHL NT5E P4HA1 P4HA2 PAM PAXIP1 PC PDK3 PFKFB1 PFKP PGAM1 PGAM2 PGK1 PGLS PGM2 PHKA2 PKM PKP2 PLOD1 PLOD2 PMM2 POLR3K PPFIA4 PPIA PPP2CB PRPS1 PSMC4 PYGB PYGL QSOX1 RARS1 RBCK1 RPE RRAGD SAP30 SDC1 SDC2 SDC3 SDHC SLC16A3 SLC25A10 SLC25A13 SLC35A3 SLC37A4 SOD1 SOX9 SPAG4 SRD5A3 STC1 STC2 STMN1 TALDO1 TFF3 TGFA TGFBI TKTL1 TPBG TPI1 TPST1 TXN UGP2 VCAN VEGFA VLDLR XYLT2 ZNF292
Column: media-3.xlsx-hallmark_GOBP-hallmark_glycolysis

Genes (200): ABCB7 ACAA1 ACAA2 ACADM ACADSB ACADVL ACAT1 ACO2 AFG3L2 AIFM1 ALAS1 ALDH6A1 ATP1B1 ATP5F1A ATP5F1B ATP5F1C ATP5F1D ATP5F1E ATP5MC1 ATP5MC2 ATP5MC3 ATP5ME ATP5MF ATP5MG ATP5PB ATP5PD ATP5PF ATP5PO ATP6AP1 ATP6V0B ATP6V0C ATP6V0E1 ATP6V1C1 ATP6V1D ATP6V1E1 ATP6V1F ATP6V1G1 ATP6V1H BAX BCKDHA BDH2 CASP7 COX10 COX11 COX15 COX17 COX4I1 COX5A COX5B COX6A1 COX6B1 COX6C COX7A2 COX7A2L COX7B COX7C COX8A COXFA4 CPT1A CS CYB5A CYB5R3 CYC1 CYCS DECR1 DLAT DLD DLST ECH1 ECHS1 ECI1 ETFA ETFB ETFDH FDX1 FH FXN GLUD1 GOT2 GPI GPX4 GRPEL1 HADHA HADHB HCCS HSD17B10 HSPA9 HTRA2 IDH1 IDH2 IDH3A IDH3B IDH3G IMMT ISCA1 ISCU LDHA LDHB LRPPRC MAOB MDH1 MDH2 MFN2 MGST3 MPC1 MRPL11 MRPL15 MRPL34 MRPL35 MRPS11 MRPS12 MRPS15 MRPS22 MRPS30 MTRF1 MTRR MTX2 NDUFA1 NDUFA2 NDUFA3 NDUFA5 NDUFA6 NDUFA7 NDUFA8 NDUFA9 NDUFAB1 NDUFB1 NDUFB2 NDUFB3 NDUFB4 NDUFB5 NDUFB6 NDUFB7 NDUFB8 NDUFC1 NDUFC2 NDUFS1 NDUFS2 NDUFS3 NDUFS4 NDUFS6 NDUFS7 NDUFS8 NDUFV1 NDUFV2 NNT NQO2 OAT OGDH OPA1 OXA1L PDHA1 PDHB PDHX PDK4 PDP1 PHB2 PHYH PMPCA POLR2F POR PRDX3 RETSAT RHOT1 RHOT2 SDHA SDHB SDHC SDHD SLC25A11 SLC25A12 SLC25A20 SLC25A3 SLC25A4 SLC25A5 SLC25A6 SUCLA2 SUCLG1 SUPV3L1 SURF1 TCIRG1 TIMM10 TIMM13 TIMM17A TIMM50 TIMM8B TIMM9 TOMM22 TOMM70 UQCR10 UQCR11 UQCRB UQCRC1 UQCRC2 UQCRFS1 UQCRH UQCRQ VDAC1 VDAC2 VDAC3
Column: media-3.xlsx-hallmark_GOBP-hallmark_oxidative_phosphorylation

Genes (42): ADAM17 AXIN1 AXIN2 CCND2 CSNK1E CTNNB1 CUL1 DKK1 DKK4 DLL1 DVL2 FRAT1 FZD1 FZD8 GNAI1 HDAC11 HDAC2 HDAC5 HEY1 HEY2 JAG1 JAG2 KAT2A LEF1 MAML1 MYC NCOR2 NCSTN NKD1 NOTCH1 NOTCH4 NUMB PPARD PSEN2 PTCH1 RBPJ SKP2 TCF7 TP53 WNT1 WNT5B WNT6
Column: media-3.xlsx-hallmark_GOBP-hallmark_wnt_beta_catenin_signaling

Genes (97): ADAR B2M BATF2 BST2 C1S CASP1 CASP8 CCRL2 CD47 CD74 CMPK2 CMTR1 CNP CSF1 CXCL10 CXCL11 DDX60 DHX58 EIF2AK2 ELF1 EPSTI1 GBP2 GBP4 GMPR HELZ2 HERC6 HLA-C IFI27 IFI30 IFI35 IFI44 IFI44L IFIH1 IFIT2 IFIT3 IFITM1 IFITM2 IFITM3 IL15 IL4R IL7 IRF1 IRF2 IRF7 IRF9 ISG15 ISG20 LAMP3 LAP3 LGALS3BP LPAR6 LY6E MOV10 MVB12A MX1 NCOA7 NMI NUB1 OAS1 OASL OGFR PARP12 PARP14 PARP9 PLSCR1 PNPT1 PROCR PSMA3 PSMB8 PSMB9 PSME1 PSME2 RIPK2 RNF31 RSAD2 RTP4 SAMD9 SAMD9L SELL SLC25A28 SP110 STAT2 TAP1 TDRD7 TENT5A TMEM140 TRAFD1 TRIM14 TRIM21 TRIM25 TRIM26 TRIM5 TXNIP UBA7 UBE2L6 USP18 WARS1
Column: media-3.xlsx-hallmark_GOBP-hallmark_interferon_alpha_response

Genes (199): ADAR APOL6 ARID5B ARL4A AUTS2 B2M BANK1 BATF2 BPGM BST2 BTG1 C1R C1S CASP1 CASP3 CASP4 CASP7 CASP8 CCL2 CCL5 CCL7 CD274 CD38 CD40 CD69 CD74 CD86 CDKN1A CFB CFH CIITA CMKLR1 CMPK2 CMTR1 CSF2RB CXCL10 CXCL11 CXCL9 DDX60 DHX58 EIF2AK2 EIF4E3 EPSTI1 FAS FCGR1A FGL2 FPR1 GBP4 GBP6 GCH1 GPR18 GZMA HELZ2 HERC6 HIF1A HLA-A HLA-B HLA-DMA HLA-DQA1 HLA-DRB1 HLA-G ICAM1 IDO1 IFI27 IFI30 IFI35 IFI44 IFI44L IFIH1 IFIT1 IFIT2 IFIT3 IFITM2 IFITM3 IFNAR2 IL10RA IL15 IL15RA IL18BP IL2RB IL4R IL6 IL7 IRF1 IRF2 IRF4 IRF5 IRF7 IRF8 IRF9 ISG15 ISG20 ISOC1 ITGB7 JAK2 KLRK1 LAP3 LATS2 LCP2 LGALS3BP LY6E LYSMD2 MT2A MTHFD2 MVP MX1 MX2 MYD88 NAMPT NCOA3 NFKB1 NFKBIA NLRC5 NMI NOD1 NUP93 OAS2 OAS3 OASL OGFR P2RY14 PARP12 PARP14 PDE4B PELI1 PFKP PIM1 PLA2G4A PLSCR1 PML PNP PNPT1 PSMA2 PSMA3 PSMB10 PSMB2 PSMB8 PSMB9 PSME1 PSME2 PTGS2 PTPN1 PTPN2 PTPN6 RAPGEF6 RBCK1 RIGI RIPK1 RIPK2 RNF213 RNF31 RSAD2 RTP4 SAMD9L SAMHD1 SECTM1 SELP SERPING1 SLAMF7 SLC25A28 SOCS1 SOCS3 SOD2 SP110 SPPL2A SRI SSPN ST3GAL5 ST8SIA4 STAT1 STAT2 STAT3 STAT4 TAP1 TAPBP TDRD7 TMT1B TNFAIP2 TNFAIP3 TNFAIP6 TNFSF10 TOR1B TRAFD1 TRIM14 TRIM21 TRIM25 TRIM26 TXNIP UBE2L6 UPP1 USP18 VAMP5 VAMP8 VCAM1 WARS1 XAF1 XCL1 ZBP1 ZNFX1
Column: media-3.xlsx-hallmark_GOBP-hallmark_interferon_gamma_response

Genes (87): A2M ACVR1B ACVRL1 BAK1 CBL CCL7 CCR1 CD14 CD36 CD38 CD44 CD9 CNTFR CRLF2 CSF1 CSF2 CSF2RA CSF2RB CSF3R CXCL1 CXCL10 CXCL11 CXCL13 CXCL3 CXCL9 DNTT EBI3 FAS GRB2 HAX1 HMOX1 IFNAR1 IFNGR1 IFNGR2 IL10RB IL12RB1 IL13RA1 IL15RA IL17RA IL17RB IL18R1 IL1B IL1R1 IL1R2 IL2RA IL2RG IL3RA IL4R IL6 IL6ST IL7 IL9R INHBE IRF1 IRF9 ITGA4 ITGB3 JUN LEPR LTB LTBR MAP3K8 MYD88 OSMR PDGFC PF4 PIK3R5 PIM1 PLA2G2A PTPN1 PTPN11 PTPN2 REG1A SOCS1 SOCS3 STAM2 STAT1 STAT2 STAT3 TGFB1 TLR2 TNF TNFRSF12A TNFRSF1A TNFRSF1B TNFRSF21 TYK2
Column: media-3.xlsx-hallmark_GOBP-hallmark_IL6_JAK_STAT3_signaling

Genes (200): ABCA1 ACKR3 AREG ATF3 ATP2B1 B4GALT1 B4GALT5 BCL2A1 BCL3 BCL6 BHLHE40 BIRC2 BIRC3 BMP2 BTG1 BTG2 BTG3 CCL2 CCL20 CCL4 CCL5 CCN1 CCND1 CCNL1 CCRL2 CD44 CD69 CD80 CD83 CDKN1A CEBPB CEBPD CFLAR CLCF1 CSF1 CSF2 CXCL1 CXCL10 CXCL11 CXCL2 CXCL3 CXCL6 DENND5A DNAJB4 DRAM1 DUSP1 DUSP2 DUSP4 DUSP5 EDN1 EFNA1 EGR1 EGR2 EGR3 EHD1 EIF1 ETS2 F2RL1 F3 FJX1 FOS FOSB FOSL1 FOSL2 FUT4 G0S2 GADD45A GADD45B GCH1 GEM GFPT2 GPR183 HBEGF HES1 ICAM1 ICOSLG ID2 IER2 IER3 IER5 IFIH1 IFIT2 IFNGR2 IL12B IL15RA IL18 IL1A IL1B IL23A IL6 IL6ST IL7R INHBA IRF1 IRS2 JAG1 JUN JUNB KDM6B KLF10 KLF2 KLF4 KLF6 KLF9 KYNU LAMB3 LDLR LIF LITAF MAFF MAP2K3 MAP3K8 MARCKS MCL1 MSC MXD1 MYC NAMPT NFAT5 NFE2L2 NFIL3 NFKB1 NFKB2 NFKBIA NFKBIE NINJ1 NR4A1 NR4A2 NR4A3 OLR1 PANX1 PDE4B PDLIM5 PER1 PFKFB3 PHLDA1 PHLDA2 PLAU PLAUR PLEK PLK2 PLPP3 PMEPA1 PNRC1 PPP1R15A PTGER4 PTGS2 PTPRE PTX3 RCAN1 REL RELA RELB RHOB RIGI RIPK2 RNF19B SAT1 SDC4 SERPINB2 SERPINB8 SERPINE1 SGK1 SIK1 SLC16A6 SLC2A3 SLC2A6 SMAD3 SNN SOCS3 SOD2 SPHK1 SPSB1 SQSTM1 STAT5A TANK TAP1 TGIF1 TIPARP TLR2 TNC TNF TNFAIP2 TNFAIP3 TNFAIP6 TNFAIP8 TNFRSF9 TNFSF9 TNIP1 TNIP2 TRAF1 TRIB1 TRIP10 TSC22D1 TUBB2A VEGFA YRDC ZBTB10 ZC3H12A ZFP36
Column: media-3.xlsx-hallmark_GOBP-hallmark_TNF_alpha_signaling_via_NFKB

Genes (50): ACVR2B AGR2 AHI1 BBS7 BCL2 BMP4 CTNNB1 DACT1 EGFR EPB41L5 EPHB3 FGF10 FGFR2 FOXF1 GATA4 GLI1 GLI2 GLI3 HIF1A HLX HNF1B HOXA13 HOXD13 ID2 IHH NIPBL NKX2-3 NODAL NOTCH1 NPR2 OVOL2 PDGFRA PERCC1 RBPMS2 SFRP1 SFRP2 SFRP5 SHH SHOX2 SIX2 SMAD2 SMAD3 SOX10 SOX11 SOX17 STRA6 TCF21 TP63 WNT11 WNT5A
Column: media-3.xlsx-hallmark_GOBP-GOBP_Digestive_Tract_Morphogenesis

Genes (57): CDC73 COL11A1 COL12A1 COL4A2 COL5A1 COL5A2 COL6A1 COL7A1 COL8A1 CTNNB1 CTR9 DKK1 DUSP1 DUSP2 DUSP4 DUSP5 EOMES FN1 GATA6 GRB2 HMGA2 HNF1B INHBA ITGA4 ITGA5 ITGA7 ITGAV ITGB2 ITGB5 LAMA3 LAMB1 LAMB3 LEO1 LHX1 MACROH2A1 MAP2K1 MESP1 MIXL1 MMP14 MMP15 MMP2 MMP8 MMP9 NANOG NODAL NOG NR0B1 PAF1 POU5F1 RTF1 SETD2 SMAD2 SOX17 SOX2 SOX7 TBX20 VTN
Column: media-3.xlsx-hallmark_GOBP-GOBP_Endoderm_Formation

Genes (73): ACVR1 AHDC1 APELA ARMC5 AXIN1 BMP4 BMP7 BMPR1A BMPR2 CRB2 DKK1 EOMES EPB41L5 EPHA2 ETV2 EXOC4 EXT2 EYA1 EYA2 FGFR2 FOXC1 FOXC2 FOXF1 GJA1 GPI HAND1 HMGA2 HOXA11 INHBA ITGA2 ITGA3 ITGA8 ITGB1 ITGB3 ITGB4 KDM6B KLF4 LEF1 MESP1 MESP2 MSGN1 NF2 NODAL NOG PAX2 POFUT2 PRKACA PRKAR1A SCX SETD2 SFRP2 SIX2 SMAD1 SMAD2 SMAD3 SNAI1 SRF TAF10 TAL1 TBX19 TBX20 TBX3 TBX6 TBXT TLX2 TRIM15 TWSG1 TXNRD1 WLS WNT11 WNT3 WNT3A WNT5A
Column: media-3.xlsx-hallmark_GOBP-GOBP_Mesoderm_Morphogenesis

Paper: PMC11071458
